Paper: PMC10515845
Gene lists read by software from the paper's tables and supplementary files (Rummagene). Names were converted to human gene symbols, whatever the organism studied; row order is not kept.

Column: media-1.csv--Gene_symbol
Caption: finalized REDCap database was exported in .csv format and is available for download (see **Supplemental Database**)
Genes (370): ABCA1, ABCB6, ABCG1, ACAT1, ACAT2, ACE, ACE2, ACLY, ACVR1, ADAM15, ADAM17, ADAMTS1, ADAMTS13, ADAMTS7, ADIPOQ, ADM, ADORA2B, AGER, AGT, AGTR1, AGTR2, AHCY, AHR, AIM2, ALOX15, APOA1, APOA4, APOB, APOBR, APOC1, APOE, APOH, AR, ASGR1, BAX, BCL2L1, BMAL1, C1QA, C3, C3AR1, CAPN1, CAPN2, CASP1, CAST, CAT, CAV1, CBS, CCL2, CCL3, CCL5, CCR2, CCR5, CCR7, CD180, CD1D, CD248, CD36, CD3G, CD40, CD44, CD47, CD59, CD69, CD74, CDH2, CDKN1A, CDKN1B, CDKN2A, CES3, CETP, CFB, CHRNA7, CHUK, CLEC4E, CLU, CMKLR1, COL18A1, CREB3L3, CROT, CRP, CSF1, CSF1R, CSF2, CSGALNACT2, CST3, CTH, CTNNB1, CTSC, CTSG, CTSL, CTSS, CX3CR1, CXCL10, CXCR2, CXCR3, CXCR6, CYBB, DAB2, DDIT3, DDR1, DICER1, DKK3, DNASE1, DNMT1, DPP4, DUSP1, EGFR, ELOVL6, EPHA2, ESR1, ESR2, F11, F11R, F2, F2RL1, F3, F5, F8, FAAH, FABP4, FABP5, FADS1, FASLG, FBN1, FCGR2B, FDPS, FHL2, FLNA, FMOD, FN1, FOXA3, FURIN, FUT4, FUT7, G6PD, GCH1, GCLM, GJA1, GLB1, GPIHBP1, GPR132, GPX1, GRB2, GSK3A, GSK3B, GSR, HAMP, HAVCR1, HAVCR2, HDAC9, HDC, HHIPL1, HIF1A, HLA-DRB1, HMGB1, HMGCR, HMOX1, HP, HRH1, HRH2, HSPB1, HSPD1, ICAM1, ID3, IFNG, IGF1, IGF1R, IKBKB, IL10, IL12A, IL17A, IL17C, IL18, IL19, IL1B, IL1R1, IL1RN, IL20, IL4, IL6, IL6ST, IRF5, IRF8, IRS2, ITGA2, ITGA2B, ITGA4, ITGA5, ITGAX, ITGB3, KCNN4, KDR, KLF4, LCAT, LDAH, LDB2, LDLR, LEP, LGALS3, LIPC, LMNA, LPA, LPL, LRP1, LRP2, LRPAP1, LTB4R, LYST, MAP3K5, MAPK14, MAPK8, MAPK9, MARK4, MBL2, MC1R, MED1, MERTK, METAP2, MIF, MLKL, MMP1, MMP12, MMP13, MMP14, MMP2, MMP3, MMP8, MMP9, MSR1, MSRA, MT-CO2, MYD88, MYLK, MYOCD, NAMPT, NCF1, NCOR2, NDP, NFE2L2, NFIA, NFKB1, NINJ1, NLRP3, NOS1, NOS2, NOS3, NOTCH1, NOX1, NOX4, NPC1, NPC1L1, NPR1, NR1H3, NR1H4, NR1I3, NR3C1, NR3C2, NR4A1, NT5E, NTRK2, ODC1, OGG1, OLR1, OSBPL1A, P2RY1, P2RY12, P2RY2, P2RY6, P4HTM, PARP1, PCSK9, PDCD1, PEMT, PIK3CG, PLA2G10, PLA2G2A, PLA2G5, PLAU, PLG, PLTP, PNPLA2, PON3, PPARG, PRDM1, PRKCQ, PRKG1, PROC, PSMD4, PTGS1, PTGS2, RAC1, RAG1, RAG2, RASGRP2, REL, RELN, RGCC, RHEB, RIPK1, ROCK2, S100A12, S100A9, S1PR1, S1PR2, SCARB1, SCD, SDC1, SELE, SELP, SEMA4D, SERPINE1, SGK1, SGMS1, SH2B3, SH2D3C, SIRT1, SLC9A4, SMPD1, SMPD2, SOAT2, SOD2, SOD3, SOST, SPN, SPP1, SPRR3, SREBF1, STAP1, STAT1, STK25, SYK, TBXA2R, TFPI, TGFBR2, TGM2, THBD, THBS1, TIMD4, TIMP1, TIMP3, TIMP4, TLR2, TLR4, TLR7, TLR9, TNF, TNFRSF11B, TNFRSF18, TNFRSF1A, TNFRSF9, TNFSF10, TNFSF13B, TNFSF4, TNFSF8, TP53, TRAF1, TRAF6, TWNK, TXN, UCP2, UGCG, USP20, UTS2, VCAM1, VDR, VEGFD, VLDLR, VWF, WNT7B, XDH
